Paper: PMC13772456 (part 12 of 12)
Gene lists read by software from the paper's tables and supplementary files (Rummagene). Names were converted to human gene symbols, whatever the organism studied; row order is not kept.

Column: 12957_2026_4546_MOESM3_ESM.csv--Unnamed_890
Genes (6): BTN3A2, CD33, PANK4, PARD3B, TBX6, ULBP3

Column: 12957_2026_4546_MOESM3_ESM.csv--Unnamed_895
Genes (5): FZD5, IFI30, KEAP1, PLBD1, PTS

Column: 12957_2026_4546_MOESM3_ESM.csv--Unnamed_909
Genes (5): DOT1L, IL18, IL18RAP, PLCXD1, VPS4A

Column: 12957_2026_4546_MOESM3_ESM.csv--Unnamed_911
Genes (5): CD244, ERG28, PIP5K1C, STBD1, STK17B
